Paper: PMC7416039
Source: Rummagene, which extracts columns of genes from supplementary tables. Genes are given as human symbols even where the study used another organism, and not in the table's order.

Column: PRP2-8-e00634.nxml--Unnamed_0
Caption: Direct inhibition by secnidazole was only observed for CYP**2**  Summary of direct and time‐dependent inhibition by secnidazoleP450 IsoformCYP1A2CYP2A6CYP2B6CYP2C8CYP2C9CYP2C19CYP2D6CYP2E1CYP3A4/MidazolamCYP3A4/Testosterone
Genes (8): CYP1A2, CYP2A6, CYP2B6, CYP2C19, CYP2C8, CYP2C9, CYP2D6, CYP2E1
